Source: Rummagene, which extracts columns of genes from supplementary tables. Genes are given as human symbols even where the study used another organism, and not in the table's order.

Genes (17): ALMS1, CENPE, CHERP, DNAH8, ELAPOR1, EPHA4, GRIN2A, MCF2, NLRP12, PUS7, RHEB, RIPOR2, RUFY2, SGSM3, TINF2, URI1, ZNF280D
Column: Table_2.xlsx-Hoja1-Gene_names
Caption: we identified six diGly-modified peptides across the whole sequence of DDI1 (Figure 3C and **Supplementary Table 2**)  Click here for additional data file

Genes (235): AARS1, ACLY, ACTN3, ACTN4, AK1, AKT3, ALDH18A1, ALDOA, ALDOC, ALMS1, AMOTL1, ANXA1, APC, ARG1, ATIC, ATXN2L, AZGP1, B2M, BICD1, BLMH, BPIFA1, BPIFB1, BPIFB2, C1orf21, C6orf58, CALM1, CALML3, CALML5, CANX, CAPRIN1, CASP14, CASQ1, CAT, CBLB, CCDC150, CDSN, CENPE, CEP290, CHERP, CKM, CRNN, CSE1L, CST1, CST4, CSTA, CSTB, CTSD, CTTN, DCD, DDB1, DDI2, DDX18, DDX27, DDX46, DDX54, DHX15, DMBT1, DNAH14, DNAH8, DNM1, DNM1L, DSC1, DSG1, DSG4, DSP, EEF2, EIF4G1, ELAPOR1, EMC1, ENO1, ENO3, EPHA4, FABP5, FAM186A, FHL1, FTSJ3, FUBP1, GANAB, GAPDH, GART, GGCT, GMPS, GRIN2A, GSDMA, GSTP1, GTF2I, GTPBP4, H4C1, HEATR3, HNRNPU, HP, HSP90AA1, HSP90AB1, HSP90B1, HSPA4, HSPA4L, HSPA5, HSPA9, HSPB1, HSPH1, HYOU1, IARS2, IBTK, IDE, IPO5, JCHAIN, JUP, KHSRP, KIF6, KPNB1, KPRP, KRT2, KTN1, LAMB1, LCN2, LGALS3BP, LONP2, LRRC15, LRRCC1, LTF, LYZ, MAGED2, MAP4, MATR3, MCF2, MCM3, MMP16, MOSPD1, MPO, MRGBP, MTA2, MTHFD1, MUC5B, MUC7, MYH1, MYH2, MYH3, MYH4, MYH7, MYH8, MYL1, MYL11, MYO5A, MYO7A, NANOGNB, NEDD8, NLRP12, PABPC1, PABPC4, PARP1, PATL1, PDCD6IP, PFN1, PGM1, PIGR, PIP, PKM, PKP1, PRB3, PRB4, PRH1, PRR4, PRSS3, PRTN3, PSMD1, PSMD2, PUS7, PYGM, RHEB, RIPOR2, RPL18, RPL4, RPL6, RPL7A, RUFY2, RYR2, S100A12, S100A3, S100A8, S100A9, S100P, SBSN, SCGB1D2, SEC31A, SERPINA12, SERPINB12, SF3A1, SF3B3, SFPQ, SGSM3, SLC25A39, SLC3A2, SMG1, SMR3B, SND1, SSRP1, SUN2, SUPT5H, TACC3, TARS1, TAS2R40, TCN1, TF, TGM1, TGM3, THOP1, TINF2, TKTL1, TNNC2, TNNI2, TPI1, TPM1, TPM3, TPX2, TRAP1, TRIM28, TRPM1, TSHZ2, TTF2, TTN, TXN, UBA1, UBA6, UBAP2, UBE3A, UPF1, URI1, USP7, VCP, WDR87, XPO1, XRCC5, YWHAZ, ZG16B, ZNF280D
Column: Table_1.xlsx-Protein_groups-Gene_names
Caption: was, as expected, the most abundant protein detected by mass spectrometry (Figure 3A and **Supplementary Table 1**)  Click here for additional data file

Genes (18): ALMS1, CENPE, CGNL1, DNAAF1, DNAH8, ELAPOR1, EPHA4, GRIN2A, MCF2, NLRP12, PUS7, RHEB, RIPOR2, RUFY2, SGSM3, TINF2, URI1, ZNF280D
Column: Table_3.xlsx-diGly_peptides-Gene_names
Caption: appear to be statistically significant, most probably due to the low MS/MS counts recorded (**Supplementary Table 3**)  Click here for additional data file

Genes (223): AARS1, ACLY, ACTN3, ACTN4, AK1, AKT3, ALDH18A1, ALDOA, ALDOC, ALMS1, AMOTL1, ANXA1, APC, ARG1, ATIC, ATXN2L, AZGP1, B2M, BICD1, BLMH, BPIFA1, BPIFB1, BPIFB2, C6orf58, CALM1, CALML3, CALML5, CANX, CAPRIN1, CASP14, CASQ1, CAT, CCDC150, CDSN, CENPE, CEP290, CGNL1, CHERP, CKM, CRNN, CSE1L, CST1, CST4, CSTA, CSTB, CTSD, CTTN, DCD, DDB1, DDI2, DDX18, DDX27, DDX46, DDX54, DHX15, DMBT1, DNAAF1, DNAH14, DNAH8, DNM1L, DSC1, DSG1, DSG4, DSP, EEF2, EIF4G1, ELAPOR1, EMC1, ENO1, ENO3, EPHA4, FABP5, FTSJ3, FUBP1, GANAB, GAPDH, GART, GGCT, GMPS, GRIN2A, GSDMA, GSTP1, GTF2I, GTPBP4, H4C1, HEATR3, HNRNPU, HSP90AA1, HSP90AB1, HSP90B1, HSPA4, HSPA4L, HSPA5, HSPA9, HSPB1, HSPH1, HYOU1, IARS2, IBTK, IDE, IPO5, JCHAIN, JUP, KHSRP, KPNB1, KPRP, KRT2, KTN1, LAMB1, LCN2, LGALS3BP, LONP2, LRRC15, LTF, LYZ, MAGED2, MAP4, MATR3, MCF2, MCM3, MMP16, MOSPD1, MRGBP, MTA2, MTHFD1, MUC5B, MUC7, MYH1, MYH2, MYH3, MYH4, MYH7, MYH8, MYL1, MYL11, NANOGNB, NEDD8, NLRP12, PABPC1, PABPC4, PARP1, PDCD6IP, PFN1, PGM1, PIGR, PIK3CD, PIP, PKM, PKP1, PRB3, PRB4, PRH1, PRR4, PRSS3, PRTN3, PSMD1, PSMD2, PUS7, PYGM, RHEB, RIPOR2, RPL18, RPL4, RPL6, RPL7A, RUFY2, RYR2, S100A12, S100A3, S100A8, S100A9, S100P, SBSN, SCGB1D2, SEC31A, SERPINA12, SERPINB12, SF3A1, SF3B3, SFPQ, SGSM3, SLC25A39, SLC3A2, SMG1, SMR3B, SND1, SSRP1, SUN2, SUPT5H, TACC3, TARS1, TAS2R40, TCN1, TF, TGM1, TGM3, THOP1, TINF2, TNNC2, TNNI2, TP53BP1, TPI1, TPM1, TPM3, TPX2, TRAP1, TRIM28, TTN, TXLNA, TXN, UBA1, UBA6, UBAP2, UBE3A, UPF1, URI1, USP7, VCP, XPO1, XRCC5, YWHAZ, ZG16B, ZNF280D
Column: Table_3.xlsx-Protein_groups-Gene_names
Caption: appear to be statistically significant, most probably due to the low MS/MS counts recorded (**Supplementary Table 3**)  Click here for additional data file

Paper: PMC6509411
